Gene lists read by software from the paper's tables and supplementary files (Rummagene). Names were converted to human gene symbols, whatever the organism studied; row order is not kept.

Genes (946): AADAT ACER3 ACOT9 ACSL3 ACSL6 ADAM10 ADAM33 ADAMTS3 ADARB1 ADH6 ADIPOR2 ADNP AFAP1 AGO1 AGPAT4 AGPS AGTR1 AGTR2 AK1 AKAP1 AKAP12 AKR1B1 ALG8 ALG9 AMIGO1 AMZ1 ANKH ANKRD52 ANKRD9 ANO4 ANP32A AP5S1 ARHGAP1 ARHGAP26 ARHGEF37 ARHGEF40 ARL10 ARPP19 ARX ASAP1 ASAP2 ASXL1 ASXL2 ATCAY ATF3 ATF6 ATOH8 ATP2B1 ATP6V0E1 ATP6V1C1 ATP8A2 ATRN ATRNL1 ATXN1L B4GALT1 BAAT BACE1 BAG5 BCAT1 BCL11A BCL2 BCL2L11 BCORL1 BDKRB2 BDNF BFAR BIN2 BIVM BLCAP BLOC1S6 BLTP3A BMPR1A BNIP2 BNIP3L BTBD1 BTBD3 BTF3L4 C12orf43 C17orf67 C18orf54 C1QTNF7 C1orf21 C1orf52 C1orf94 C2orf72 C9orf57 CA1 CA5B CACNG8 CADM1 CAMK1D CAMTA1 CANX CARD8 CARHSP1 CAV1 CBX5 CBX6 CC2D1B CCDC120 CCDC142 CCDC59 CCDC88A CCDC90B CCL28 CCSAP CCSER2 CD2BP2 CD300LB CD34 CD4 CD47 CD53 CD69 CD86 CDCP1 CDCP2 CDK14 CDK19 CDKL2 CDPF1 CDRT4 CDS2 CEACAM5 CELF2 CELSR2 CEP170 CEP19 CEP44 CEP97 CGNL1 CHID1 CHODL CHRM3 CHST2 CHTF8 CKAP2L CLCN4 CLDN19 CLEC16A CLMP CLTC CLTCL1 CLVS1 CLYBL CMBL COL12A1 CPEB3 CPM CPN2 CPNE3 CPPED1 CPSF6 CRISPLD2 CSF2RA CSNK1D CSNK2A1 CTAGE9 CTNND2 CTPS2 CTSS CUX1 CYB561 CYB561D2 CYB5D1 CYP27B1 DAAM1 DAB2IP DAGLA DCLK1 DCX DDI2 DDX28 DDX52 DENND2C DERL1 DET1 DFFA DIAPH2 DIDO1 DIRAS1 DIRAS2 DIS3 DISC1 DIXDC1 DLG1 DLG2 DLGAP1 DLX3 DMBX1 DMGDH DNAJC10 DNAJC21 DNMT3B DOK6 DPH3 DPP3 DPY19L3 DR1 DSC3 DSEL DUOXA1 DUSP19 DYNC1LI2 DYRK2 DZIP1 E4F1 EDA EDC3 EFCAB11 EFHC1 EFR3A EGFLAM EGLN3 EID1 EIF2AK4 EIF2B1 EIF3M EIF4B EIF4E3 ELMOD1 EMC1 EMC8 EMCN ENTPD5 EPB41 EPB41L1 EPB41L5 EPG5 EPGN EPS8L2 ERBB3 ERBB4 ERCC4 ERCC6 ERMAP ESRRG ETV1 EXOC8 EYA4 F2RL3 FAF2 FAM107A FAM117B FAM153A FAM204A FAM216B FAM219B FAM53B FAM86B1 FARP1 FAS FBXL7 FBXO27 FBXO32 FBXO40 FEM1A FER FFAR2 FGD4 FKBP15 FKBP9 FLRT2 FLRT3 FMN1 FNDC5 FNTB FOXA1 FOXK1 FOXP1 FRMPD4 FSTL1 FTO FUNDC2 FXN FZD10 GAB1 GABARAPL1 GABRB2 GABRG1 GADD45B GALNT4 GALNT6 GATA6 GCLM GDAP1 GDE1 GEN1 GFPT1 GIMAP8 GIN1 GINS4 GIT1 GJC1 GLIS2 GMFB GNAI3 GNAQ GNS GOSR1 GPHRA GPHRB GPR155 GPR180 GPR26 GPRC5A GPRIN3 GRIK4 GRIN2A GRM1 GSR GSTM3 GTF2H2C GTPBP10 GUF1 GXYLT1 HAPSTR1 HARBI1 HAUS3 HBEGF HCAR1 HCN1 HCN4 HDX HECW2 HES2 HHIP HHLA1 HHLA2 HILPDA HIP1 HIPK3 HLCS HLF HMGCS1 HNF4A HPCAL4 HPS5 HS1BP3 HTT ICOSLG IER3IP1 IFIT3 IGF2BP1 IHH IKBIP IKZF1 IL12B IL18BP IL2RA IL5RA IL6R IL7 INTS6 IPCEF1 IQCE IRAK4 IRF2BP2 IRGQ ISLR2 IVNS1ABP IYD KBTBD6 KCMF1 KCNC1 KCNC4 KCNJ1 KCNJ12 KCNK3 KDM5A KHNYN KIAA0319 KIAA0319L KIAA1549 KIAA1549L KIAA1958 KIF1B KLF12 KLF13 KLF9 KLHL28 KLHL6 KLK2 KLK9 KLRD1 KLRG1 KLRK1 KPNA6 KREMEN1 KRT10 L3MBTL4 LAD1 LAMC2 LAMP5 LARP4B LBH LCLAT1 LDB3 LEMD3 LGALS8 LHFPL2 LHX8 LHX9 LIFR LIMCH1 LIMD1 LIN28A LIPG LITAF LMF2 LMO3 LONRF2 LPP LRP10 LRPAP1 LRRC15 LRRC2 LRRC55 LSM11 LTAP1 LUC7L3 LUZP1 LYPD6 LYRM2 MAB21L3 MACROD2 MAGT1 MAP2 MAP2K7 MAP3K13 MAP3K20 MAPK10 MAPK9 MARVELD1 MAVS MBNL2 MC2R MCM6 MCTP1 MCTP2 MDM4 MED9 MEF2A MEFV METTL4 MFGE8 MGAT1 MICAL3 MLX MLXIP MMACHC MMP16 MNT MOCS1 MON1B MPV17L2 MPZL1 MPZL3 MR1 MRAP2 MRO MRPS14 MRPS25 MRS2 MSI2 MSRB3 MTAP MTCH1 MTCL3 MTHFSD MTMR12 MTMR9 MUC21 MUL1 MXRA7 MYL1 MYO1D N4BP1 N4BP2 NAIP NCAM2 NCBP2 NEMP2 NETO1 NFAM1 NFATC2 NFATC2IP NFYA NHEJ1 NHLH2 NIPAL1 NIPAL3 NIPAL4 NKX6-1 NMBR NME6 NOLC1 NOP14 NPAS4 NPR3 NR3C1 NR3C2 NR6A1 NRBF2 NRCAM NRG1 NSFL1C NSG2 NSRP1 NTNG1 NUCLEOLIN OAS2 ODF2L OLFML2A ONECUT1 ONECUT2 OPA3 OPCML OR51E2 ORC2 ORMDL3 OSGEP OTUB2 PAQR3 PCDHA1 PCDHA10 PCDHA11 PCDHA12 PCDHA13 PCDHA2 PCDHA4 PCDHA5 PCDHA6 PCDHA8 PCDHA9 PCDHAC1 PCDHAC2 PCDHB14 PCGF3 PCGF6 PCLO PCMTD1 PCNP PDAP1 PDCD1LG2 PDE1A PDE1C PDE4C PDE4DIP PDE7A PDZD7 PEAK1 PELO PEX11A PEX5L PFDN1 PGF PGPEP1 PHAX PIGM PIGN PIGO PIGV PIK3C3 PITPNA PITPNM3 PIWIL2 PKIA PKP1 PLCB4 PLEKHG4B PLEKHG7 PLEKHM3 PLSCR1 PM20D2 PMFBP1 PNKD PNMA5 POGK POLI POM121 POTEG POU2F1 PPA2 PPAT PPHLN1 PPIC PPIL6 PPP1R3B PPP2CA PPP2R3A PPP3CA PPP3CB PRDM2 PRELID2 PRELP PRICKLE2 PRIMA1 PRKACB PRKAR2A PRKCB PRKD1 PRLR PRP4K PRR11 PSD3 PSME3 PSME4 PSMF1 PTBP3 PTCHD1 PTDSS1 PTGS1 PTPMT1 PTPN2 PTPN3 PTPRB PTPRF PTPRZ1 PUSL1 PXDN PYGO1 PYROXD1 QNG1 QSOX1 RAB11FIP2 RAB11FIP4 RAB27B RAB3C RAB3D RAB3GAP2 RAB4B RAB5B RAD1 RAD52 RALGAPB RALGPS1 RAPGEF2 RASSF6 RBBP5 RBBP9 RBM3 RBM33 RBM39 RBM48 RBM7 RBMS2 RBPMS RC3H1 RC3H2 RD3 RELT RGL1 RGS1 RGS11 RGS3 RHBDF2 RHO RIC3 RIMS4 RMND5A RNF103 RNF141 RNF150 RNF152 RNF182 RNF207 RNFT2 ROCK1 RPP14 RPS6KB1 RPTOR RREB1 RRP7A RSPRY1 RTN2 SACK1G SAMD4A SAMD8 SCGB2A2 SCN2B SELENOT SEMA3G SEMA4F SEPTIN11 SEPTIN8 SERTM1 SESN3 SETD7 SFMBT2 SFN SFXN5 SGMS2 SH3BGRL2 SHANK2 SHH SHROOM4 SIGLEC8 SIN3A SIRT1 SKA1 SLAMF1 SLC10A2 SLC18A2 SLC19A3 SLC22A2 SLC25A43 SLC25A53 SLC26A4 SLC2A1 SLC30A8 SLC35A3 SLC35B3 SLC35D4 SLC35E1 SLC35E2B SLC37A2 SLC39A14 SLC7A1 SLC7A11 SLC7A6 SLFN5 SLITRK4 SLK SLX4IP SMAD4 SMAD9 SMARCA5 SMG7 SMPD3 SMURF1 SMURF2 SNAP29 SNX2 SNX32 SOAT1 SOCS6 SORBS1 SORL1 SOST SOX11 SOX6 SOX9 SP6 SPAG9 SPATA13 SPATA17 SPATS2 SPATS2L SPDYA SPECC1L SPIRE1 SPOPL SPRED1 SPTLC1 SQSTM1 SRCIN1 SRGAP3 SRPX2 SRRM4 SRSF10 SSH2 SSR1 SSX4 SSX4B ST18 ST6GALNAC3 STAC2 STARD4 STK16 STT3B STX11 STX5 SUPT16H SV2C SYNGR3 SYNJ2BP SYT13 SYT2 SYT7 TADA2A TADA2B TAOK1 TBC1D12 TBC1D9 TBL3 TBPL1 TCF7L1 TCTA TFCP2 TFDP2 TFPI THAP6 THRB THUMPD1 TIGIT TIMM23 TIMM50 TJP1 TLR6 TM4SF18 TM9SF4 TMC3 TMC5 TMED5 TMED8 TMEM120B TMEM127 TMEM132B TMEM154 TMEM164 TMEM184C TMEM200B TMEM33 TMEM40 TMEM74 TMEM87B TMEM8B TMEM98 TMOD2 TNFAIP1 TNFRSF1B TNFSF10 TNFSF15 TNFSF8 TNIP1 TNRC6B TOX TPD52L3 TPM1 TPMT TRAM2 TRAT1 TRIM22 TRIM39 TRIM9 TRIOBP TRIP11 TRIP13 TSLIG1 TSPAN5 TSPYL4 TSR1 TTBK1 TTC39A TTF2 TTPA TTPAL TUB TXLNB U2SURP UBA3 UBE2D1 UBE2V2 UBE2W UBIAD1 UBXN2B UGT3A1 UHMK1 UNC119 USP18 USP45 VAMP4 VASH1 VGLL1 VHL VOPP1 VPS35 VPS53 WDPCP WDR33 WDR55 WDR6 WIPF3 WSB2 XCR1 XIAP XKR4 XRN1 XRRA1 YIPF4 YLPM1 YME1L1 YY1 ZBED3 ZBTB10 ZBTB4 ZBTB40 ZC3H12B ZC3H4 ZC3H8 ZDHHC22 ZEB1 ZFP41 ZFP82 ZFYVE27 ZHX3 ZKSCAN1 ZKSCAN2 ZMAT4 ZMIZ2 ZMYM2 ZNF101 ZNF114 ZNF143 ZNF182 ZNF185 ZNF202 ZNF25 ZNF268 ZNF275 ZNF280C ZNF285 ZNF320 ZNF33A ZNF33B ZNF37A ZNF398 ZNF425 ZNF440 ZNF445 ZNF468 ZNF470 ZNF471 ZNF485 ZNF500 ZNF516 ZNF526 ZNF546 ZNF555 ZNF562 ZNF585A ZNF587 ZNF618 ZNF641 ZNF644 ZNF652 ZNF667 ZNF677 ZNF70 ZNF704 ZNF765 ZNF791 ZNF81 ZNF813 ZNF831
Column: 41598_2025_27270_MOESM1_ESM.xlsx-S6_miR_Targets-Unnamed_35

Genes (91): ACSL6 ACVR1B AGA ALDH1A3 ALDH1L2 ANP32E ARPP19 CACUL1 CCNO CDK6 CHKA CHST12 CRYBA1 CUX1 CXADR DHX33 DIABLO DLAT DNAJC10 DTNA EDNRB EEA1 EFHD2 EFNA5 FAM107B FAM114A1 FAM199X FAM241A FRRS1 FTO GABRA2 GLCCI1 GOLT1B GRM3 GSPT1 HERPUD1 HNRNPUL1 IDS IKZF2 IRS1 KAT6B KCNA1 KLHL3 LIN7A LRP6 MFSD8 NCR3LG1 NRARP NSMF PARP16 PCF11 PLXNB2 PSMC1 PTEN PTP4A1 RAB11FIP4 RAB22A RALGAPB SASH3 SHROOM3 SIGLEC1 SKA3 SLC35E4 SLC7A11 SLC7A3 SLIT1 SMAD2 SORT1 SPATA6 SRP9 SRY SSBP3 STK24 SYNGR3 TBC1D14 THSD4 TMEM178B TMEM40 TMEM53 TNRC6B TYW3 UFC1 USP25 VGLL3 WNK3 WWC2 YY1 ZIC1 ZMYND8 ZNF341 ZNF879
Column: 41598_2025_27270_MOESM1_ESM.xlsx-S6_miR_Targets-Unnamed_44; 41598_2025_27270_MOESM1_ESM.xlsx-S6_miR_Targets-Unnamed_46

Genes (1603): AASDHPPT AASS ABCA10 ABCB11 ABCD2 ABHD13 ABR ABRA ACBD3 ACOX1 ACSL4 ACTL6A ACVR1C ACVR2A ACVR2B ACYP1 ADAM12 ADAM23 ADAM9 ADAMTS17 ADARB2 ADAT2 ADCY6 AGBL1 AGFG1 AGL AGPAT3 AGPAT5 AGR2 AHCTF1 AHCY AIF1L AK3 AKAP11 AKAP12 AKAP17A AKAP5 AKAP6 AKAP7 AKIRIN1 AMD1 AMER2 AMOT AMOTL1 AMPD3 AMPH ANGPT2 ANKRD13C ANKRD26 ANKRD40 ANKRD50 ANKRD52 ANKS1A ANKS1B ANO5 AP1AR AP1S2 AP3M1 AP4E1 API5 APLF APLN APPBP2 AQP4 ARFGEF2 ARHGAP12 ARHGAP18 ARHGAP26 ARHGAP29 ARHGAP32 ARHGAP35 ARHGEF12 ARHGEF2 ARHGEF26 ARHGEF3 ARHGEF37 ARHGEF7 ARHGEF9 ARID3B ARIH1 ARK2C ARL3 ARL4A ARL5A ARL5B ARL6 ARL6IP1 ARL6IP5 ARL8B ARMC1 ARMC8 ARNT2 ASAP2 ASB1 ASCC1 ASRGL1 ASXL3 ATF7IP2 ATG10 ATG5 ATL2 ATM ATP10A ATP11A ATP11C ATP1B1 ATP2B1 ATP6V1A ATP6V1B2 ATP6V1C1 ATRN ATXN1 ATXN1L ATXN3 ATXN7 ATXN7L1 AZIN1 B3GALT1 B3GNT5 B4GALT1 B4GALT6 BAAT BACH1 BACH2 BANK1 BARD1 BAZ2B BCCIP BCKDHB BCL11A BCL6B BCL7A BCLAF1 BEND3 BEND4 BEX2 BHLHE40 BICC1 BICD1 BID BIRC6 BLCAP BLTP3B BMP2 BMP8B BNC2 BRD1 BRK1 BRWD1 BTAF1 BTBD3 BTF3L4 BTG1 BTN2A2 BTRC C12orf56 C16orf95 C18orf54 C1GALT1 C1QTNF7 C1orf141 C1orf52 C21orf91 C2CD4B C2orf68 C2orf69 C5 C5AR1 C7orf57 CA5B CAB39 CACHD1 CACNB2 CACNB4 CACUL1 CADM1 CALB1 CALU CAMK1D CAND1 CAPRIN1 CAPRIN2 CARD8 CASK CASKIN2 CASP2 CATSPERB CBL CBLB CBX3 CBX5 CC2D2B CCAR1 CCBE1 CCDC112 CCDC117 CCDC126 CCDC170 CCDC171 CCDC42 CCDC85A CCDC88C CCNJ CCP110 CCR3 CCR6 CCT8L2 CD163 CD2AP CD300LF CD302 CD48 CDC14B CDC50A CDCP1 CDH11 CDH2 CDH8 CDK14 CDK19 CDK6 CDKN1B CDS2 CEBPG CELF2 CENPO CEP15 CEP350 CEP41 CEP68 CEP85L CEP97 CEPT1 CER1 CERS5 CERS6 CES2 CFDP1 CFL1 CGGBP1 CHCHD7 CHD9 CHML CHN1 CHP1 CHRNB2 CHRNB4 CHRNE CHSY1 CHSY3 CLASP1 CLCC1 CLCN6 CLEC12A CLEC7A CLMN CLN8 CLNK CLOCK CLPX CLTC CLVS1 CNEP1R1 CNKSR2 CNNM2 CNOT4 CNOT6L CNST CNTN2 CNTNAP3 COBL COL11A1 COL12A1 COL16A1 COL5A1 COLQ COPS2 CORO1C COX11 COX7A2L COX7B COXFA4L3 CPD CPEB4 CPOX CPSF6 CPXM2 CREB1 CREB5 CREBBP CREBL2 CREBRF CREG2 CRK CSDE1 CSMD3 CSRP3 CTBS CTCF CTDSPL CTDSPL2 CTH CTNNA1 CTNND1 CTTNBP2NL CUBN CUL3 CUL4B CXADR CXCL1 CXCL9 CYB5R4 CYBB CYFIP1 CYLD CYP26B1 CYSLTR1 CYSLTR2 DACH1 DAD1 DBX2 DCAF11 DCAF17 DCAF4L1 DCAF5 DCLK1 DCP1A DCP1B DCP2 DCUN1D1 DDI2 DDX3X DDX46 DDX52 DEK DENND1A DENND1B DENND5B DEPTOR DGAT2 DGKB DHRS9 DHX15 DICER1 DIP2C DIRAS1 DIS3L DISC1 DKK2 DLEU7 DLGAP2 DLL1 DLX1 DLX5 DMC1 DMRT3 DMXL2 DNAJB1 DNAJB14 DNAJB5 DNAJC10 DNAJC25 DNAJC27 DNAJC5 DNAL1 DOCK10 DOCK11 DOCK7 DPY19L3 DPY19L4 DR1 DRP2 DSE DSTN DTX4 DYDC2 DYNC1LI2 DYNLRB1 DYRK2 E2F7 EBF2 EBF3 EDIL3 EDNRA EEA1 EEF1A1 EEF1E1 EEIG1 EGFR EGR1 EIF1 EIF2AK1 EIF2AK4 EIF2S3 EIF3H EIF4A2 EIF4E3 EIF5A2 ELAVL2 ELAVL3 ELK3 ELL ELL2 ELMOD2 ELOVL2 EMC1 EMCN EML5 EML6 EN2 ENAH ENDOD1 ENOX2 ENTPD4 ENTREP3 EPB41 EPB41L5 EPC2 EPG5 EPHA4 EPHB1 EPS8 ERAS ERBB4 EREG ERLIN1 ERLIN2 ERMAP ERVMER34-1 ESCO2 ESR1 ETNK1 ETS1 ETV1 ETV3 EVI5 EXD1 EXOC2 EXOSC2 EXT2 EYA1 EYA3 EYA4 EYS FAHD2A FAM117A FAM117B FAM133B FAM135A FAM13A FAM13B FAM161B FAM169A FAM184B FAM199X FAM204A FAM216B FAM222A FAM24A FAM3C FAM47A FAM89A FAN1 FAR1 FASLG FASTKD1 FAT3 FAXC FBXL3 FBXO21 FBXO33 FBXO34 FBXO5 FCHO2 FDFT1 FGD4 FGF12 FIGN FKBP1A FKBP4 FLRT2 FLVCR1 FNBP1 FNDC3A FNDC3B FNIP2 FOCAD FOS FOXD3 FOXJ2 FOXL1 FOXO3 FOXP1 FOXP2 FPR2 FREM2 FRK FRMD7 FRMD8 FRY FRYL FSD1L FUT9 FXR1 FZD4 G3BP1 G3BP2 GAB1 GABPB2 GABRA1 GABRB2 GABRQ GAL3ST1 GALNT1 GALNT3 GAPVD1 GATA2 GATA6 GATAD2B GATM GBA1 GBP1 GBP4 GCC2 GDAP2 GDF6 GFI1 GFPT1 GFRA1 GHITM GID4 GIMAP1 GIMAP8 GJB1 GJC1 GK GK5 GLRA3 GLS GLT6D1 GLYAT GLYCTK GMFB GNA12 GNA13 GNA14 GNAL GNAO1 GNAQ GNB1 GNG2 GOLGA3 GOLGA6L9 GOLGA8B GOPC GOT2 GP5 GPATCH2 GPATCH8 GPBP1 GPCPD1 GPR137B GPR137C GPR180 GPR26 GPR3 GPT2 GRAMD4 GRAP2 GREM1 GRIK2 GRIN2A GRM1 GRM5 GRM8 GRPEL1 GSTCD GTF2E1 GUCY1A2 GUF1 HAPLN1 HAPSTR1 HAUS3 HBD HCN1 HEBP2 HECA HECW2 HEG1 HEPHL1 HERC3 HERPUD1 HEY2 HGF HIC2 HIGD2A HIP1 HIPK1 HIPK2 HIVEP3 HK2 HLCS HMGA2 HMGB2 HMGB3 HNRNPA2B1 HNRNPH2 HNRNPU HOOK1 HOXA10 HOXD13 HPGD HPS5 HS2ST1 HS3ST3A1 HS6ST1 HSD3B1 HSPA12A HSPA13 HSPA4L ICE2 ID4 IDI1 IFT38 IFT74 IFT80 IFT81 IGFBP4 IGSF10 IKZF3 IKZF5 IL10 IL1A IL2 IL33 IL6ST IMMT ING5 INHBA INIP INO80C IP6K1 IPCEF1 IPMK IPO5 IPPK IQCE IQGAP2 IRAK1BP1 IRAK3 IREB2 IRS2 ITCH ITGB1BP1 ITGB8 ITLN1 ITPR2 IYD JDP2 JMY KALRN KANSL2 KAT2B KAT6A KCNA1 KCNA3 KCNA4 KCNAB1 KCNC2 KCNE3 KCNJ3 KCNQ3 KCNQ5 KCNS2 KCTD10 KCTD12 KCTD8 KDM5A KDM5B KIAA0040 KIAA0513 KIAA1549L KIF14 KIF3A KIF3B KIF4A KIF5C KIF6 KIN KIRREL3 KITLG KLF10 KLF3 KLF6 KLF7 KLHDC10 KLHL11 KLHL13 KLHL15 KLHL26 KLHL29 KLHL8 KMT2A KPNA1 KPNA4 KRAS L3MBTL4 LAMA1 LAMC1 LAMP5 LARP4 LARP4B LATS1 LCA5 LCOR LCORL LCP1 LDB3 LDLRAD3 LEAP2 LEPROTL1 LHFPL3 LHX6 LHX9 LIF LIFR LILRB4 LIN54 LIN7A LIN7C LIX1 LMAN1 LMO1 LMO3 LMTK2 LNX2 LOX LPIN2 LPP LRBA LRCH2 LRP11 LRP6 LRPPRC LRRC58 LRRC8A LRRC8D LRRFIP1 LRRN1 LYPD5 LYPD6 LYSMD3 LYVE1 LZTFL1 M6PR MAB21L1 MAB21L3 MAF MAFF MAGEB1 MAGI3 MAK MAML2 MANEA MAP1B MAP2 MAP3K1 MAP3K2 MAP7 MAP7D3 MAPK1 MAPK14 MAPK6 MARCKS MARK2 MARVELD1 MAT2B MATCAP2 MATN2 MATR3 MBP MBTD1 MBTPS2 MC2R MCTP2 MDFIC MDM4 MED10 MED28 MED30 MEF2A MEF2C MEGF10 MEGF9 MEIS2 MERTK METAP1 METAP2 METTL21A METTL9 MEX3B MFAP3L MFSD2A MFSD8 MGA MGAT5 MIA2 MICAL2 MIMS1 MKLN1 MLF1 MLLT10 MLLT6 MLXIP MMP13 MMP14 MMP7 MN1 MON2 MPO MPP7 MPPED2 MPZL3 MRPL13 MRPL22 MRPL42 MRPS14 MRPS18C MRPS27 MRPS9 MSI2 MSL2 MSL3 MSR1 MTA1 MTCH2 MTF2 MTHFD1L MTMR12 MTMR3 MTMR6 MTNAP1 MTRF1L MTX2 MUC7 MVB12B MXD1 MXI1 MYBL1 MYH10 MYLK4 MYSM1 MZT1 NAA30 NAA50 NAALADL2 NABP2 NACC2 NAMPT NANP NAPB NCEH1 NCK1 NCK2 NCKAP1 NCOA6 NCOA7 NDUFA10 NDUFB5 NEBL NECAB1 NEGR1 NEK2 NEK7 NELL2 NET1 NETO2 NFAT5 NFATC2 NFIB NFYA NHLRC2 NHSL3 NIPA1 NIPBL NKIRAS1 NKRF NKX2-2 NME6 NMT2 NOL4 NOM1 NOTCH2 NPAS3 NPM1 NPR3 NPTN NPTXR NR1D2 NR4A3 NR6A1 NRARP NRAS NRCAM NREP NRF1 NRIP1 NRK NRXN1 NRXN3 NSL1 NTNG1 NTS NUCLEOLIN NUDT12 NUDT21 NUFIP1 NUMA1 NUP43 NWD1 NYAP2 OCLN OMD ONECUT2 OPN5 OPRM1 OR7D2 ORC6 OSBPL1A OSBPL2 OSBPL3 OSBPL8 OSGEPL1 OSM OSTM1 OTUD1 PAFAH1B2 PAG1 PANK3 PAPOLG PARVA PAWR PAX9 PBX1 PBX3 PCBP1 PCDH15 PCDH8 PCDHA1 PCDHA10 PCDHA11 PCDHA12 PCDHA13 PCDHA2 PCDHA3 PCDHA4 PCDHA5 PCDHA6 PCDHA7 PCDHA8 PCDHA9 PCDHAC1 PCDHAC2 PCF11 PCGF3 PCMTD1 PCNP PCSK1 PCSK5 PCYOX1 PDAP1 PDE1A PDE1C PDE3A PDE3B PDE4D PDE5A PDE7A PDF PDIA6 PDIK1L PDS5B PDXDC1 PDXK PEAK1 PEG3 PELI1 PER2 PER3 PEX19 PEX2 PGAP1 PGM3 PGR PHF20L1 PHF6 PHIP PHOX2B PIAS1 PID1 PIK3C2A PIK3CA PIK3CB PIK3R3 PIP4K2C PIRT PITPNM2 PITX1 PJA2 PKD2 PKIA PKNOX1 PKNOX2 PLA2G4A PLAG1 PLEKHA3 PLEKHA8 PLEKHB2 PLG PLN PLXDC2 PLXNC1 PLXND1 PMAIP1 POC5 PODXL POF1B POLA2 POLI POLR3G POMT2 POU2F1 POU3F3 POU4F2 PPA1 PPARGC1A PPARGC1B PPIL4 PPM1A PPP1CB PPP1R3C PPP1R3D PPP2R2C PPP2R3B PPP2R5C PPP2R5E PPP3CA PPP3R1 PPP4R2 PPTC7 PRDM1 PRDM16 PRDX5 PREP PREPL PREX2 PRICKLE2 PRKAA2 PRKAR2B PRKG1 PRKX PRM1 PRNP PROSER1 PROX1 PRR20A PRR20B PRR20E PRRG4 PRSS16 PRTG PSG11 PSG3 PSG9 PSIP1 PSMA5 PSMC2 PSPC1 PTBP3 PTEN PTGR2 PTGS2 PTK2 PTP4A1 PTP4A2 PTPDC1 PTPN3 PTPN4 PTPRB PTPRD PTPRT PTRH2 PUM1 PURB PYGO1 PYURF QKI QSOX2 QTMAN RAB11A RAB11FIP2 RAB18 RAB21 RAB22A RAB30 RAB3IP RAB40B RAB6A RAB9A RABGEF1 RABGGTB RABL3 RAD18 RAD21 RAD51 RAG1 RAP1A RAP1B RAP2A RAP2B RAPGEF4 RAPH1 RASAL2 RASSF2 RASSF8 RAVER2 RBFOX1 RBL2 RBM18 RBM26 RBM27 RBM46 RBM47 RBM8A RBMS1 RBMX RBMXL1 RCHY1 RCSD1 REPS2 RERE RFC3 RFK RGS18 RHBDD1 RHOQ RIPK1 RMND5A RND3 RNF103 RNF115 RNF125 RNF13 RNF138 RNF141 RNF144A RNF144B RNF169 RNF180 RNF2 RNF217 RNF24 RNF38 RNF6 RNF7 ROR2 RORA RP2 RPAP2 RPAP3 RPE65 RPRD1A RPS15A RPS6KA5 RPS6KC1 RRAGA RRAGC RRAGD RREB1 RRP15 RSBN1 RSPO2 RSRC2 RTF1 RTKN2 RTN1 RTN4 RUFY2 RWDD2B SACS SAMD4A SAMD4B SAMD5 SAMD8 SAMM50 SAR1B SASS6 SBF2 SBSPON SCAI SCAPER SCG2 SCN2B SCN9A SCP2 SCUBE2 SDAD1 SDF2L1 SEC24B SEC62 SEL1L SEMA3E SEMA4C SENP1 SENP2 SENP5 SENP7 SEPTIN11 SEPTIN3 SEPTIN9 SERPINB5 SERPINI1 SERTAD2 SERTAD4 SERTM1 SESTD1 SETD5 SETX SF1 SF3B1 SF3B3 SGPP1 SGTB SH2D3C SH3GLB1 SH3PXD2B SHC3 SHC4 SHISA9 SHQ1 SIAE SIK2 SIPA1L1 SIPA1L2 SIRPA SIRT1 SIX2 SKA3 SLAIN2 SLC10A7 SLC12A5 SLC13A3 SLC16A14 SLC16A6 SLC18A2 SLC19A2 SLC23A2 SLC25A12 SLC25A21 SLC26A9 SLC30A5 SLC30A8 SLC31A1 SLC35E2B SLC35F1 SLC35H1 SLC38A4 SLC39A10 SLC39A12 SLC44A1 SLC44A5 SLC4A10 SLC7A11 SLC9A8 SLFN5 SLITRK2 SLITRK3 SMAD2 SMAD7 SMAP1 SMC4 SMG1 SMG7 SNAP25 SNAPC3 SNRNP48 SNTB1 SNX16 SNX30 SOCS4 SOCS5 SON SORD SOS1 SOSTDC1 SOX11 SP3 SP6 SPAG1 SPATA13 SPATA17 SPG21 SPIN1 SPOCK2 SPOCK3 SPOPL SPPL2A SPRED1 SPTY2D1 SREK1 SRGAP2 SRPK2 SRSF10 SRSF2 SRSF3 SRSF7 SS18L1 SSH2 SSPN SSR1 SSX2IP ST6GAL1 ST6GALNAC3 ST8SIA1 ST8SIA3 ST8SIA4 ST8SIA5 STAM STEAP4 STK17B STK31 STOX2 STRBP STRC STRN STT3B STX1B STX7 STXBP4 STYX SUDS3 SUGP1 SUGP2 SUN1 SUSD5 SV2A SVIP SYDE2 SYNCRIP SYNE1 SYNE2 SYNPO2 SYNRG SYPL2 TAB3 TADA1 TAF5 TAF9B TARDBP TAS2R13 TAX1BP1 TBC1D1 TBC1D16 TBC1D22A TBC1D9 TBL2 TBX15 TCERG1 TCF4 TCF7L2 TCP11L1 TEAD1 TECPR2 TENM1 TET2 TEX2 TFPI TFRC TGFA TGFBI TGIF2 TGM3 THAP2 THBS1 THEMIS THUMPD1 TIA1 TIFA TIMM50 TIMM8A TLK2 TLL1 TM9SF3 TMCC3 TMED5 TMED7 TMEM106B TMEM120B TMEM132B TMEM151B TMEM156 TMEM167A TMEM167B TMEM168 TMEM200C TMEM203 TMEM236 TMEM237 TMEM252 TMEM33 TMEM41A TMEM53 TMEM92 TMF1 TMOD3 TMX3 TNFAIP6 TNFRSF11A TNFSF11 TNFSF15 TNIK TNPO1 TNRC6B TNS3 TOB2 TOMM20 TOR1AIP2 TOX TP53 TP53INP1 TP63 TPD52 TPM3 TRAF6 TRAK2 TRAPPC10 TRDMT1 TRDN TRIB2 TRIM2 TRIM23 TRIM39 TRIM71 TRIP11 TRIP13 TRPM7 TRPS1 TSC1 TSHZ2 TSLIG2 TSPAN14 TSPAN6 TSPAN7 TSPYL5 TTBK1 TTLL7 TTPAL TUSC3 TWIST1 TXK TXLNA TXLNB TYW5 U2SURP UBA2 UBB UBE2A UBE2J1 UBE2M UBE2N UBE2Q1 UBE2R2 UBE2T UBE2W UBE3C UBE3D UBL3 UBQLN1 UBR3 UBR7 UBXN10 UBXN2B UBXN7 UMODL1 UNC119B UNC13C UNC5D UNC80 USP14 USP15 USP33 USP38 USP45 USP47 USP53 UTP23 VANGL1 VAPB VAV3 VBP1 VCAN VCPIP1 VDR VIP VKORC1L1 VPS13A VPS13B VPS13D VTA1 VTI1A WASF1 WASL WDFY3 WDHD1 WDR1 WDR41 WDR43 WDR7 WDR75 WHAMM WNK1 WNK3 WNT16 WRNIP1 WWTR1 XPC YAP1 YIPF4 YKT6 YOD1 YTHDC1 YTHDF2 YY1 ZBTB20 ZBTB24 ZBTB33 ZBTB4 ZBTB43 ZCCHC14 ZDHHC17 ZDHHC2 ZDHHC23 ZDHHC3 ZEB1 ZFAND4 ZFAND5 ZFP36L2 ZFP37 ZFP91 ZFX ZFY ZIC1 ZIC2 ZKSCAN1 ZMYM2 ZNF106 ZNF121 ZNF124 ZNF148 ZNF207 ZNF24 ZNF264 ZNF281 ZNF292 ZNF320 ZNF326 ZNF333 ZNF345 ZNF365 ZNF37A ZNF382 ZNF391 ZNF396 ZNF419 ZNF423 ZNF436 ZNF451 ZNF471 ZNF503 ZNF507 ZNF512 ZNF544 ZNF555 ZNF566 ZNF594 ZNF638 ZNF639 ZNF644 ZNF660 ZNF664 ZNF665 ZNF697 ZNF699 ZNF703 ZNF704 ZNF711 ZNF750 ZNF814 ZNRF2 ZNRF3 ZSWIM1 ZYG11B ZZZ3
Column: 41598_2025_27270_MOESM1_ESM.xlsx-S6_miR_Targets-Unnamed_55

Genes (1604): AASDHPPT AASS ABCA10 ABCB11 ABCD2 ABHD13 ABR ABRA ACBD3 ACOX1 ACSL4 ACTL6A ACVR1C ACVR2A ACVR2B ACYP1 ADAM12 ADAM23 ADAM9 ADAMTS17 ADARB2 ADAT2 ADCY6 AGBL1 AGFG1 AGL AGPAT3 AGPAT5 AGR2 AHCTF1 AHCY AIF1L AK3 AKAP11 AKAP12 AKAP17A AKAP5 AKAP6 AKAP7 AKIRIN1 AMD1 AMER2 AMOT AMOTL1 AMPD3 AMPH ANGPT2 ANKRD13C ANKRD26 ANKRD40 ANKRD50 ANKRD52 ANKS1A ANKS1B ANO5 AP1AR AP1S2 AP3M1 AP4E1 API5 APLF APLN APPBP2 AQP4 ARFGEF2 ARHGAP12 ARHGAP18 ARHGAP26 ARHGAP29 ARHGAP32 ARHGAP35 ARHGEF12 ARHGEF2 ARHGEF26 ARHGEF3 ARHGEF37 ARHGEF7 ARHGEF9 ARID3B ARIH1 ARK2C ARL3 ARL4A ARL5A ARL5B ARL6 ARL6IP1 ARL6IP5 ARL8B ARMC1 ARMC8 ARNT2 ASAP2 ASB1 ASCC1 ASRGL1 ASXL3 ATF7IP2 ATG10 ATG5 ATL2 ATM ATP10A ATP11A ATP11C ATP1B1 ATP2B1 ATP6V1A ATP6V1B2 ATP6V1C1 ATRN ATXN1 ATXN1L ATXN3 ATXN7 ATXN7L1 AZIN1 B3GALT1 B3GNT5 B4GALT1 B4GALT6 BAAT BACH1 BACH2 BANK1 BARD1 BAZ2B BCCIP BCKDHB BCL11A BCL6B BCL7A BCLAF1 BEND3 BEND4 BEX2 BHLHE40 BICC1 BICD1 BID BIRC6 BLCAP BLTP3B BMP2 BMP8B BNC2 BRD1 BRK1 BRWD1 BTAF1 BTBD3 BTF3L4 BTG1 BTN2A2 BTRC C12orf56 C16orf95 C18orf54 C1GALT1 C1QTNF7 C1orf141 C1orf52 C21orf91 C2CD4B C2orf68 C2orf69 C5 C5AR1 C7orf57 CA5B CAB39 CACHD1 CACNB2 CACNB4 CACUL1 CADM1 CALB1 CALU CAMK1D CAND1 CAPRIN1 CAPRIN2 CARD8 CASK CASKIN2 CASP2 CATSPERB CBL CBLB CBX3 CBX5 CC2D2B CCAR1 CCBE1 CCDC112 CCDC117 CCDC126 CCDC170 CCDC171 CCDC42 CCDC85A CCDC88C CCNJ CCP110 CCR3 CCR6 CCT8L2 CD163 CD2AP CD300LF CD302 CD48 CDC14B CDC50A CDCP1 CDH11 CDH2 CDH8 CDK14 CDK19 CDK6 CDKN1B CDS2 CEBPG CELF2 CENPO CEP15 CEP350 CEP41 CEP68 CEP85L CEP97 CEPT1 CER1 CERS5 CERS6 CES2 CFDP1 CFL1 CGGBP1 CHCHD7 CHD9 CHML CHN1 CHP1 CHRNB2 CHRNB4 CHRNE CHSY1 CHSY3 CLASP1 CLCC1 CLCN6 CLEC12A CLEC7A CLMN CLN8 CLNK CLOCK CLPX CLTC CLVS1 CNEP1R1 CNKSR2 CNNM2 CNOT4 CNOT6L CNST CNTN2 CNTNAP3 COBL COL11A1 COL12A1 COL16A1 COL5A1 COLQ COPS2 CORO1C COX11 COX7A2L COX7B COXFA4L3 CPD CPEB4 CPOX CPSF6 CPXM2 CREB1 CREB5 CREBBP CREBL2 CREBRF CREG2 CRK CSDE1 CSMD3 CSRP3 CTBS CTCF CTDSPL CTDSPL2 CTH CTNNA1 CTNND1 CTTNBP2NL CUBN CUL3 CUL4B CXADR CXCL1 CXCL9 CYB5R4 CYBB CYFIP1 CYLD CYP26B1 CYSLTR1 CYSLTR2 DACH1 DAD1 DBX2 DCAF11 DCAF17 DCAF4L1 DCAF5 DCLK1 DCP1A DCP1B DCP2 DCUN1D1 DDI2 DDX3X DDX46 DDX52 DEK DENND1A DENND1B DENND5B DEPTOR DGAT2 DGKB DHRS9 DHX15 DICER1 DIP2C DIRAS1 DIS3L DISC1 DKK2 DLEU7 DLGAP2 DLL1 DLX1 DLX5 DMC1 DMRT3 DMXL2 DNAJB1 DNAJB14 DNAJB5 DNAJC10 DNAJC25 DNAJC27 DNAJC5 DNAL1 DOCK10 DOCK11 DOCK7 DPY19L3 DPY19L4 DR1 DRP2 DSE DSTN DTX4 DYDC2 DYNC1LI2 DYNLRB1 DYRK2 E2F7 EBF2 EBF3 EDIL3 EDNRA EEA1 EEF1A1 EEF1E1 EEIG1 EGFR EGR1 EIF1 EIF2AK1 EIF2AK4 EIF2S3 EIF3H EIF4A2 EIF4E3 EIF5A2 ELAVL2 ELAVL3 ELK3 ELL ELL2 ELMOD2 ELOVL2 EMC1 EMCN EML5 EML6 EN2 ENAH ENDOD1 ENOX2 ENTPD4 ENTREP3 EPB41 EPB41L5 EPC2 EPG5 EPHA4 EPHB1 EPS8 ERAS ERBB4 EREG ERLIN1 ERLIN2 ERMAP ERVMER34-1 ESCO2 ESR1 ETNK1 ETS1 ETV1 ETV3 EVI5 EXD1 EXOC2 EXOSC2 EXT2 EYA1 EYA3 EYA4 EYS FAHD2A FAM117A FAM117B FAM133B FAM135A FAM13A FAM13B FAM161B FAM169A FAM184B FAM199X FAM204A FAM216B FAM222A FAM24A FAM3C FAM47A FAM89A FAN1 FAR1 FASLG FASTKD1 FAT3 FAXC FBXL3 FBXO21 FBXO33 FBXO34 FBXO5 FCHO2 FDFT1 FGD4 FGF12 FIGN FKBP1A FKBP4 FLRT2 FLVCR1 FNBP1 FNDC3A FNDC3B FNIP2 FOCAD FOS FOXD3 FOXJ2 FOXL1 FOXO3 FOXP1 FOXP2 FPR2 FREM2 FRK FRMD7 FRMD8 FRY FRYL FSD1L FUT9 FXR1 FZD4 G3BP1 G3BP2 GAB1 GABPB2 GABRA1 GABRB2 GABRQ GAL3ST1 GALNT1 GALNT3 GAPVD1 GATA2 GATA6 GATAD2B GATM GBA1 GBP1 GBP4 GCC2 GDAP2 GDF6 GFI1 GFPT1 GFRA1 GHITM GID4 GIMAP1 GIMAP8 GJB1 GJC1 GK GK5 GLRA3 GLS GLT6D1 GLYAT GLYCTK GMFB GNA12 GNA13 GNA14 GNAL GNAO1 GNAQ GNB1 GNG2 GOLGA3 GOLGA6L9 GOLGA8B GOPC GOT2 GP5 GPATCH2 GPATCH8 GPBP1 GPCPD1 GPR137B GPR137C GPR180 GPR26 GPR3 GPT2 GRAMD4 GRAP2 GREM1 GRIK2 GRIN2A GRM1 GRM5 GRM8 GRPEL1 GSTCD GTF2E1 GUCY1A2 GUF1 HAPLN1 HAPSTR1 HAUS3 HBD HCN1 HEBP2 HECA HECW2 HEG1 HEPHL1 HERC3 HERPUD1 HEY2 HGF HIC2 HIGD2A HIP1 HIPK1 HIPK2 HIVEP3 HK2 HLCS HMGA2 HMGB2 HMGB3 HNRNPA2B1 HNRNPH2 HNRNPU HOOK1 HOXA10 HOXD13 HPGD HPS5 HS2ST1 HS3ST3A1 HS6ST1 HSD3B1 HSPA12A HSPA13 HSPA4L ICE2 ID4 IDI1 IFT38 IFT74 IFT80 IFT81 IGFBP4 IGSF10 IKZF3 IKZF5 IL10 IL1A IL2 IL33 IL6ST IMMT ING5 INHBA INIP INO80C IP6K1 IPCEF1 IPMK IPO5 IPPK IQCE IQGAP2 IRAK1BP1 IRAK3 IREB2 IRS2 ITCH ITGB1BP1 ITGB8 ITLN1 ITPR2 IYD JDP2 JMY KALRN KANSL2 KAT2B KAT6A KCNA1 KCNA3 KCNA4 KCNAB1 KCNC2 KCNE3 KCNJ3 KCNQ3 KCNQ5 KCNS2 KCTD10 KCTD12 KCTD8 KDM5A KDM5B KIAA0040 KIAA0513 KIAA1549L KIF14 KIF3A KIF3B KIF4A KIF5C KIF6 KIN KIRREL3 KITLG KLF10 KLF3 KLF6 KLF7 KLHDC10 KLHL11 KLHL13 KLHL15 KLHL26 KLHL29 KLHL8 KMT2A KPNA1 KPNA4 KRAS L3MBTL4 LAMA1 LAMC1 LAMP5 LARP4 LARP4B LATS1 LCA5 LCOR LCORL LCP1 LDB3 LDLRAD3 LEAP2 LEPROTL1 LHFPL3 LHX6 LHX9 LIF LIFR LILRB4 LIN54 LIN7A LIN7C LIX1 LMAN1 LMO1 LMO3 LMTK2 LNX2 LOX LPIN2 LPP LRBA LRCH2 LRP11 LRP6 LRPPRC LRRC58 LRRC8A LRRC8D LRRFIP1 LRRN1 LYPD5 LYPD6 LYSMD3 LYVE1 LZTFL1 M6PR MAB21L1 MAB21L3 MAF MAFF MAGEB1 MAGI3 MAK MAML2 MANEA MAP1B MAP2 MAP3K1 MAP3K2 MAP7 MAP7D3 MAPK1 MAPK14 MAPK6 MARCKS MARK2 MARVELD1 MAT2B MATCAP2 MATN2 MATR3 MBP MBTD1 MBTPS2 MC2R MCTP2 MDFIC MDM4 MED10 MED28 MED30 MEF2A MEF2C MEGF10 MEGF9 MEIS2 MERTK METAP1 METAP2 METTL21A METTL9 MEX3B MFAP3L MFSD2A MFSD8 MGA MGAT5 MIA2 MICAL2 MIMS1 MKLN1 MLF1 MLLT10 MLLT6 MLXIP MMP13 MMP14 MMP7 MN1 MON2 MPO MPP7 MPPED2 MPZL3 MRPL13 MRPL22 MRPL42 MRPS14 MRPS18C MRPS27 MRPS9 MSI2 MSL2 MSL3 MSR1 MTA1 MTCH2 MTF2 MTHFD1L MTMR12 MTMR3 MTMR6 MTNAP1 MTRF1L MTX2 MUC7 MVB12B MXD1 MXI1 MYBL1 MYH10 MYLK4 MYSM1 MZT1 NAA30 NAA50 NAALADL2 NABP2 NACC2 NAMPT NANP NAPB NCEH1 NCK1 NCK2 NCKAP1 NCOA6 NCOA7 NDUFA10 NDUFB5 NEBL NECAB1 NEGR1 NEK2 NEK7 NELL2 NET1 NETO2 NFAT5 NFATC2 NFIB NFYA NHLRC2 NHSL3 NIPA1 NIPBL NKIRAS1 NKRF NKX2-2 NME6 NMT2 NOL4 NOM1 NOTCH2 NPAS3 NPM1 NPR3 NPTN NPTXR NR1D2 NR4A3 NR6A1 NRARP NRAS NRCAM NREP NRF1 NRIP1 NRK NRXN1 NRXN3 NSL1 NTNG1 NTS NUCLEOLIN NUDT12 NUDT21 NUFIP1 NUMA1 NUP43 NWD1 NYAP2 OCLN OMD ONECUT2 OPN5 OPRM1 OR7D2 ORC6 OSBPL1A OSBPL2 OSBPL3 OSBPL8 OSGEPL1 OSM OSTM1 OTUD1 PAFAH1B2 PAG1 PANK3 PAPOLG PARVA PAWR PAX9 PBX1 PBX3 PCBP1 PCDH15 PCDH8 PCDHA1 PCDHA10 PCDHA11 PCDHA12 PCDHA13 PCDHA2 PCDHA3 PCDHA4 PCDHA5 PCDHA6 PCDHA7 PCDHA8 PCDHA9 PCDHAC1 PCDHAC2 PCF11 PCGF3 PCMTD1 PCNP PCSK1 PCSK5 PCYOX1 PDAP1 PDE1A PDE1C PDE3A PDE3B PDE4D PDE5A PDE7A PDF PDIA6 PDIK1L PDS5B PDXDC1 PDXK PEAK1 PEG3 PELI1 PER2 PER3 PEX19 PEX2 PGAP1 PGM3 PGR PHF20L1 PHF6 PHIP PHOX2B PIAS1 PID1 PIK3C2A PIK3CA PIK3CB PIK3R3 PIP4K2C PIRT PITPNM2 PITX1 PJA2 PKD2 PKIA PKNOX1 PKNOX2 PLA2G4A PLAG1 PLEKHA3 PLEKHA8 PLEKHB2 PLG PLN PLXDC2 PLXNC1 PLXND1 PMAIP1 POC5 PODXL POF1B POLA2 POLI POLR3G POMT2 POU2F1 POU3F3 POU4F2 PPA1 PPARGC1A PPARGC1B PPIL4 PPM1A PPP1CB PPP1R3C PPP1R3D PPP2R2C PPP2R3B PPP2R5C PPP2R5E PPP3CA PPP3R1 PPP4R2 PPTC7 PRDM1 PRDM16 PRDX5 PREP PREPL PREX2 PRICKLE2 PRKAA2 PRKAR2B PRKG1 PRKX PRM1 PRNP PROSER1 PROX1 PRR20A PRR20B PRR20E PRRG4 PRSS16 PRTG PSG11 PSG3 PSG9 PSIP1 PSMA5 PSMC2 PSPC1 PTBP3 PTEN PTGR2 PTGS2 PTK2 PTP4A1 PTP4A2 PTPDC1 PTPN3 PTPN4 PTPRB PTPRD PTPRT PTRH2 PUM1 PURB PYGO1 PYURF QKI QSOX2 QTMAN RAB11A RAB11FIP2 RAB18 RAB21 RAB22A RAB30 RAB3IP RAB40B RAB6A RAB9A RABGEF1 RABGGTB RABL3 RAD18 RAD21 RAD51 RAG1 RAP1A RAP1B RAP2A RAP2B RAPGEF4 RAPH1 RASAL2 RASSF2 RASSF8 RAVER2 RBFOX1 RBL2 RBM18 RBM26 RBM27 RBM46 RBM47 RBM8A RBMS1 RBMX RBMXL1 RCHY1 RCSD1 REPS2 RERE RFC3 RFK RGS18 RHBDD1 RHOQ RIPK1 RMND5A RND3 RNF103 RNF115 RNF125 RNF13 RNF138 RNF141 RNF144A RNF144B RNF169 RNF180 RNF2 RNF217 RNF24 RNF38 RNF6 RNF7 ROR2 RORA RP2 RPAP2 RPAP3 RPE65 RPRD1A RPS15A RPS6KA5 RPS6KC1 RRAGA RRAGC RRAGD RREB1 RRP15 RSBN1 RSPO2 RSRC2 RTF1 RTKN2 RTN1 RTN4 RUFY2 RWDD2B SACS SAMD4A SAMD4B SAMD5 SAMD8 SAMM50 SAR1B SASS6 SBF2 SBSPON SCAI SCAPER SCG2 SCN2B SCN9A SCP2 SCUBE2 SDAD1 SDF2L1 SEC24B SEC62 SEL1L SEMA3E SEMA4C SENP1 SENP2 SENP5 SENP7 SEPTIN11 SEPTIN3 SEPTIN9 SERPINB5 SERPINI1 SERTAD2 SERTAD4 SERTM1 SESTD1 SETD5 SETX SF1 SF3B1 SF3B3 SGPP1 SGTB SH2D3C SH3GLB1 SH3PXD2B SHC3 SHC4 SHISA9 SHQ1 SIAE SIK2 SIPA1L1 SIPA1L2 SIRPA SIRT1 SIX2 SKA3 SLAIN2 SLC10A7 SLC12A5 SLC13A3 SLC16A14 SLC16A6 SLC18A2 SLC19A2 SLC23A2 SLC25A12 SLC25A21 SLC26A9 SLC30A5 SLC30A8 SLC31A1 SLC35E2B SLC35F1 SLC35H1 SLC38A4 SLC39A10 SLC39A12 SLC44A1 SLC44A5 SLC4A10 SLC7A11 SLC9A8 SLFN5 SLITRK2 SLITRK3 SMAD2 SMAD7 SMAP1 SMC4 SMG1 SMG7 SNAP25 SNAPC3 SNRNP48 SNTB1 SNX16 SNX30 SOCS4 SOCS5 SON SORD SOS1 SOSTDC1 SOX11 SP3 SP6 SPAG1 SPATA13 SPATA17 SPG21 SPIN1 SPOCK2 SPOCK3 SPOPL SPPL2A SPRED1 SPTY2D1 SREK1 SRGAP2 SRPK2 SRSF10 SRSF2 SRSF3 SRSF7 SS18L1 SSH2 SSPN SSR1 SSX2IP ST6GAL1 ST6GALNAC3 ST8SIA1 ST8SIA3 ST8SIA4 ST8SIA5 STAM STEAP4 STK17B STK31 STOX2 STRBP STRC STRN STT3B STX1B STX7 STXBP4 STYX SUDS3 SUGP1 SUGP2 SUN1 SUSD5 SV2A SVIP SYDE2 SYNCRIP SYNE1 SYNE2 SYNPO2 SYNRG SYPL2 TAB3 TADA1 TADA2A TAF5 TAF9B TARDBP TAS2R13 TAX1BP1 TBC1D1 TBC1D16 TBC1D22A TBC1D9 TBL2 TBX15 TCERG1 TCF4 TCF7L2 TCP11L1 TEAD1 TECPR2 TENM1 TET2 TEX2 TFPI TFRC TGFA TGFBI TGIF2 TGM3 THAP2 THBS1 THEMIS THUMPD1 TIA1 TIFA TIMM50 TIMM8A TLK2 TLL1 TM9SF3 TMCC3 TMED5 TMED7 TMEM106B TMEM120B TMEM132B TMEM151B TMEM156 TMEM167A TMEM167B TMEM168 TMEM200C TMEM203 TMEM236 TMEM237 TMEM252 TMEM33 TMEM41A TMEM53 TMEM92 TMF1 TMOD3 TMX3 TNFAIP6 TNFRSF11A TNFSF11 TNFSF15 TNIK TNPO1 TNRC6B TNS3 TOB2 TOMM20 TOR1AIP2 TOX TP53 TP53INP1 TP63 TPD52 TPM3 TRAF6 TRAK2 TRAPPC10 TRDMT1 TRDN TRIB2 TRIM2 TRIM23 TRIM39 TRIM71 TRIP11 TRIP13 TRPM7 TRPS1 TSC1 TSHZ2 TSLIG2 TSPAN14 TSPAN6 TSPAN7 TSPYL5 TTBK1 TTLL7 TTPAL TUSC3 TWIST1 TXK TXLNA TXLNB TYW5 U2SURP UBA2 UBB UBE2A UBE2J1 UBE2M UBE2N UBE2Q1 UBE2R2 UBE2T UBE2W UBE3C UBE3D UBL3 UBQLN1 UBR3 UBR7 UBXN10 UBXN2B UBXN7 UMODL1 UNC119B UNC13C UNC5D UNC80 USP14 USP15 USP33 USP38 USP45 USP47 USP53 UTP23 VANGL1 VAPB VAV3 VBP1 VCAN VCPIP1 VDR VIP VKORC1L1 VPS13A VPS13B VPS13D VTA1 VTI1A WASF1 WASL WDFY3 WDHD1 WDR1 WDR41 WDR43 WDR7 WDR75 WHAMM WNK1 WNK3 WNT16 WRNIP1 WWTR1 XPC YAP1 YIPF4 YKT6 YOD1 YTHDC1 YTHDF2 YY1 ZBTB20 ZBTB24 ZBTB33 ZBTB4 ZBTB43 ZCCHC14 ZDHHC17 ZDHHC2 ZDHHC23 ZDHHC3 ZEB1 ZFAND4 ZFAND5 ZFP36L2 ZFP37 ZFP91 ZFX ZFY ZIC1 ZIC2 ZKSCAN1 ZMYM2 ZNF106 ZNF121 ZNF124 ZNF148 ZNF207 ZNF24 ZNF264 ZNF281 ZNF292 ZNF320 ZNF326 ZNF333 ZNF345 ZNF365 ZNF37A ZNF382 ZNF391 ZNF396 ZNF419 ZNF423 ZNF436 ZNF451 ZNF471 ZNF503 ZNF507 ZNF512 ZNF544 ZNF555 ZNF566 ZNF594 ZNF638 ZNF639 ZNF644 ZNF660 ZNF664 ZNF665 ZNF697 ZNF699 ZNF703 ZNF704 ZNF711 ZNF750 ZNF814 ZNRF2 ZNRF3 ZSWIM1 ZYG11B ZZZ3
Column: 41598_2025_27270_MOESM1_ESM.xlsx-S6_miR_Targets-Unnamed_57

Paper: PMC12678406 (part 2 of 3)
